Paper: PMC4059889
Source: Rummagene, which extracts columns of genes from supplementary tables. Genes are given as human symbols even where the study used another organism, and not in the table's order.

Column: elife02024s001.xlsx-a_Mapping_statistics-DNA_ChIP; elife02024s001.xlsx-b_Peak_statistics-ChIP
Caption: DNA sequence reads and excellent agreements between the biological replicates (Figure 2—figure supplement 1A, **Supplementary file 1A**)  MOF/MSL/NSL ChIP-seq statistics.DOI: http://dx.doi.org/10.7554/eLife.02024.026
Genes (5): KANSL3, MSL1, MCRS1, MSL2, KAT8
